Source: Rummagene, which extracts columns of genes from supplementary tables. Genes are given as human symbols even where the study used another organism, and not in the table's order.

Genes (57): RGMB, FRAT2, EPAS1, SRD5A3, TXNRD1, TALDO1, TANC1, FRY, GBE1, DHRS3, LIMCH1, RGS2, DOCK2, SLC7A11, SDC4, PDCD2, TCF7, EPHX1, GRPR, OR10AG1, ANGPT1, ERO1A, ANPEP, S100A10, LACC1, CFAP263, RFTN1, RNF152, ZNF66, PTTG2, PIR, ANXA3, PGD, NQO1, ALG9, GCLM, RPS6KA6, LOX, CA12, TFRC, PMEPA1, WARS1, MACROH2A2, CASTOR2, SERPING1, PRPF40B, GYS1, SMAD3, NGF, GFRA2, ARLN, SYTL4, ANK2, PRKACB, SLC39A7, TMEM45A, NINJ1
Column: 13287_2019_1192_MOESM2_ESM.docx-0-Table_S2_The_differentially_expressed_mRNAs_of_hDPSCs_in_hypoxic_and_normoxic_conditions
Caption: differential expression in DPSCs were identified between the hypoxia and normoxia groups, of which **2**  Table S2. The differentially expressed mRNAs of hDPSCs in hypoxic and normoxic conditions. (DOCX 18 kb)

Paper: PMC6417198
